Paper: PMC8257394
Source: Rummagene, which extracts columns of genes from supplementary tables. Genes are given as human symbols even where the study used another organism, and not in the table's order.

Column: JO2021-8862821.nxml--GeneSample
Caption: Finally, 60 key nodes were identified through the network topology analysis (Figure 4(d) and **Table 3**  The topological properties of the 60 key nodesYWHAZYWHAGMCM5STAU1ITGA4APPCUL3CUL2CUL4ACUL1COPS5YWHAQEEF1A1OBSL1TARDBPHSPA8HSPA5HSP90AA1EIF4A3HSP90AB1MYCCCDC8HDAC1RPA1RPA2HNRNPA1EGFRHIST1H3FUBCCUL7HNRNPKTUBBHNRNPUCDK2EWSR1CDC5LNEDD8HIST1H3AHIST1H3DTRAF6HIST1H3CNPM1HIST1H3EHIST1H3IHIST1H3GFUSHIST1H3JHIST1H3HHIST1H3BNTRK1FLNAFN1SIRT7GRB2FBXO6VCPCAND1XPO1MCM2YWHAE
Genes (69): ABCA8 AMY1C ARSI CA9 CCDC25 CCN4 CEACAM5 CFD CHI3L1 CLCA4 COL1A2 COL4A1 COL5A1 COL5A2 COL7A1 COL8A1 CRNN CST1 CTHRC1 CXCL10 CXCL11 CXCL12 CXCL9 CYP4B1 FAM3B FAM3D FBN2 FN1 FUT3 GCNT3 GPRIN1 HMGA2 HOXD11 IGFBP3 INHBA KRT16 KRT17 KRT24 KRT4 KRT6B LRP12 MAL MMP1 MMP11 MMP12 MMP7 MSC MSR1 MYOC MYZAP NRG1 PDPN PLAUR PSCA PTHLH RSAD2 SCARA5 SERPINE1 SFI1 SH3BGRL2 SNX31 SPP1 TENM2 TGFBI TJP3 TM4SF19 TMEM158 TNXB TREM1

Column: JO2021-8862821.nxml--Name_the_key_targets
Genes (60): APP CAND1 CCDC8 CDC5L CDK2 COPS5 CUL1 CUL2 CUL3 CUL4A CUL7 EEF1A1 EGFR EIF4A3 EWSR1 FBXO6 FLNA FN1 FUS GRB2 H3C1 H3C10 H3C11 H3C12 H3C2 H3C3 H3C4 H3C6 H3C7 H3C8 HDAC1 HNRNPA1 HNRNPK HNRNPU HSP90AA1 HSP90AB1 HSPA5 HSPA8 ITGA4 MCM2 MCM5 MYC NEDD8 NPM1 NTRK1 OBSL1 RPA1 RPA2 SIRT7 STAU1 TARDBP TRAF6 TUBB UBC VCP XPO1 YWHAE YWHAG YWHAQ YWHAZ
